Paper: PMC6735269
Gene lists read by software from the paper's tables and supplementary files (Rummagene). Names were converted to human gene symbols, whatever the organism studied; row order is not kept.

Column: fgene-10-00750.nxml--Gene_abbreviation
Caption: in both ovine and caprine cells to suppress the expression of target genes ( **Table 6**)  Examples of ovine and caprine targeted gene expressions using RNA interference (RNAi)MSTNTRIM28INHαPrPBLGPPARγPGC-1αDNMT1FKBP38BZW2
Genes (6): TRIM28 MSTN DNMT1 FKBP8 PRNP BZW2
